Paper: PMC11409023
Source: Rummagene, which extracts columns of genes from supplementary tables. Genes are given as human symbols even where the study used another organism, and not in the table's order.

Column: mmc2.xlsx-Planilha1-Unnamed_1
Genes (40): RGS2 NRAS DYNC1LI1 CEBPB LAPTM5 PRKDC LYN ARHGDIB NUFIP2 TOPORS TMED10 H2BC4 P2RY13 IRS2 GNG11 SMARCA5 GZMK CD2AP CXCR1 DUSP1 PPBP KLRB1 KAT2B TUBB1 RPS13 PANK3 JUNB RPS12 EGR1 RNASE6 CCR1 NFIL3 PPP1R15A HBA1 PAG1 GAB1 P2RY14 GZMA FEM1C HLA-DRB5

Column: mmc2.xlsx-Planilha1-Unnamed_2
Genes (39): GAB1 HLA-E DYNC1LI1 TOP1 LAPTM5 ROCK1 GNG11 GZMK H2BC4 EVI2B MNDA HOOK3 NRAS HBG1 VNN1 JUNB PECAM1 CD2 PIK3CB P2RY13 RPS13 PPBP SMARCA5 SEC22B PPP1R3B FEM1B CAVIN2 TRIB1 GZMA CXCR4 LYN RPS28 HBA1 CCR1 EGR3 HLA-DRB5 MAP3K1 H2BC18 CEBPB

Column: mmc2.xlsx-Planilha1-Unnamed_3
Genes (50): MT-CYB SMARCA5 P2RY13 MT-ATP6 RNASE6 PANK3 GZMK TMED10 NUFIP2 HBA1 MT-ND2 IRS2 MT-ND4 MT-ND6 H2BC4 PRKDC RGS2 DUSP1 HLA-DRB5 GNG11 MT-CO1 RPS13 DYNC1LI1 ARHGDIB EGR1 CXCR1 LAPTM5 MT-ND1 GAB1 PAG1 CD2AP KLRB1 PPBP FEM1C CCR1 NRAS CEBPB P2RY14 TOPORS RPS12 LYN KAT2B NFIL3 MT-CO2 PPP1R15A JUNB MT-ND4L TUBB1 MT-ND5 GZMA

Column: mmc2.xlsx-Planilha1-Unnamed_4
Genes (51): LAPTM5 NRAS MT-ND5 HBG1 MT-ND6 LYN MT-ND3 HBA1 P2RY13 FEM1B MAP3K1 GAB1 GZMA JUNB CXCR4 H2BC4 RPS28 SMARCA5 HLA-DRB5 HLA-E TOP1 CAVIN2 EVI2B MNDA RPS13 HOOK3 VNN1 MT-ND1 MT-CYB PPBP MT-ATP8 PPP1R3B CD2 MT-ND4 CCR1 CEBPB MT-ND4L ROCK1 PIK3CB EGR3 MT-ND2 MT-CO1 GZMK PECAM1 TRIB1 SEC22B MT-ATP6 H2BC18 GNG11 DYNC1LI1 MT-CO2
